Paper: PMC12794485
Source: Rummagene, which extracts columns of genes from supplementary tables. Genes are given as human symbols even where the study used another organism, and not in the table's order.

Column: 40104_2025_1325_MOESM1_ESM.xlsx-Table_S7-Table_S7_Descriptive_statistics_of_haptoglobin_ketosis_and_mastitis_on_the_cytokins; 40104_2025_1325_MOESM1_ESM.xlsx-Table_S10-Unnamed_2
Genes (10): IL17A IL2 CCL3 IL10 CCL4 CXCL8 IL6 CXCL10 IL4 CCL2
